Source: Rummagene, which extracts columns of genes from supplementary tables. Genes are given as human symbols even where the study used another organism, and not in the table's order.

Genes (6): PRB3 BAG6 GPANK1 C6orf47 CLIC1 MSH5
Column: 10681_2020_Article_2562.nxml--Code
Caption: the other two varieties were white-fleshed landraces obtained from farmer fields in Ghana (Table **1**)  Provitamin A and white cassava genotypes used for the studyG1G2G3G4G5G6G7G8G9G10

Paper: PMC6988135
